Paper: PMC4068286
Gene lists read by software from the paper's tables and supplementary files (Rummagene). Names were converted to human gene symbols, whatever the organism studied; row order is not kept.

Column: v1.xml-TABLE_1-Gene
Genes (8): ACTB CDKN1A DDB2 GNLY GZMA NKG7 PCNA PHPT1
